Source: Rummagene, which extracts columns of genes from supplementary tables. Genes are given as human symbols even where the study used another organism, and not in the table's order.

Genes (66): MED12, SLC25A29, SIGLEC10, B4GALT7, IRF1, SERPINF1, EIF2S2, INCA1, CCDC200, GLB1L2, ZBED2, ZNF692, DHODH, SLC1A4, DNAJB13, SH3BP1, ARL3, SIDT2, SULT2B1, CERS4, ASB16, CLSTN1, DNHD1, HYI, IQCC, SIK2, APMAP, CCDC28B, CCDC97, SLC22A23, GNE, ABHD16B, TAGLN, DHRS12, CDH23, EPHX1, CXCR5, TRIM62, NICN1, RPUSD3, SPDYE2, XYLT2, SPDYE21, NRIP2, BTBD9, KIAA1614, P2RX4, ZSWIM8, ESR2, DUSP16, EVA1C, SLC46A1, RRP1, SLC22A5, CORO1B, PIAS4, AMT, CARNS1, FBXO24, HNRNPAB, FDPS, LRRC4, GGA1, GP1BA, HDAC5, FHAD1
Column: 41598_2025_88526_MOESM1_ESM.pdf-3-Unnamed_3

Genes (68): ARHGAP1, WDR91, NPPA, NCDN, SPDYE1, PROC, POFUT2, IFNL1, TCOF1, SLC12A4, ZNF213, CCDC120, PATZ1, SLC66A1, GET4, RHOC, RDH13, ROM1, RRAS, ACP2, DKC1, EPS8L1, ADAMTSL4, PRRT2, PRPF40B, CBX7, CD244, GM2A, SAR1B, LGMN, FXYD7, GP6, SKP1, SLC29A2, DHCR24, SPDYE5, QPCTL, LHPP, PROCR, GAL3ST4, FRMD8, MAP1S, ZNF35, GSK3A, MSC, HP, PCGF1, ELP5, DMAP1, PROCA1, KNOP1, TSPAN18, PAFAH1B3, BTBD6, SLC37A2, DEGS2, LIM2, UCKL1, TBC1D20, SCMH1, GPX7, MRPS11, ZNF154, TNFRSF10D, RANGRF, OSCP1, IDH2, COA7
Column: 41598_2025_88526_MOESM1_ESM.pdf-4-GSTO2

Genes (68): CBR3, PGAM5, SLC25A22, KCNC1, TSPOAP1, IL23A, AEBP1, FEN1, HROB, CCNB2, ZNF784, TP53I11, F2RL3, PRDX2, KLHL35, MICAL3, INTS3, PLD6, GYS1, CMTM3, OXER1, PINLYP, GPR27, NPIPB15, PSMC4, ZCCHC24, RAB43, TSSK6, STEAP3, RABAC1, ZNF768, SPON2, CDK10, PLCG1, ZNF576, RAI1, PMPCA, FAM193A, OLFM2, TMEM11, ZNF671, ADCK2, DDX49, CCDC167, NFRKB, MIEF1, HIGD1B, CRB3, ZNF197, SFXN5, DGCR6, THAP8, SPDYE2B, TRMT61A, MAP1LC3A, TBKBP1, PEAK3, NEFH, LBX2, GGPS1, PPP1R16A, C8orf58, PGA3, MAST2, GPER1, HAAO, DGKE, TRIOBP
Column: 41598_2025_88526_MOESM1_ESM.pdf-5-APOBEC3H

Genes (68): RRS1, GGACT, PSMB2, NOL3, GOLGA8O, CDK5RAP3, ELF4, PGLYRP2, PARP16, PWP2, KCTD21, FLCN, GNB1L, PRUNE1, U2AF1, NPIPB5, TRO, SH2D3C, PRTFDC1, LAS1L, LOXL1, XPNPEP2, B3GALT9, EIF4EBP3, ZGPAT, S100A5, ALAS1, CLDND2, FAM219A, KPNA2, ZNF574, BBC3, RNF170, XCR1, MPV17L2, TMEM222, BAHD1, ESYT2, PRSS27, SPDYE16, ADA2, ZNF496, SREBF2, TLNRD1, TMEM230, TAF3, BSDC1, BCKDHA, GDPD5, SYNM, DRC12, PUDP, MAN2B2, TTLL12, GPT2, SPESP1, ARNT, PABIR3, PODXL2, TSACC, CTPS1, CHRNE, COX6B2, MYL9, SEPTIN4, C6orf132, APOL4, RYR1
Column: 41598_2025_88526_MOESM1_ESM.pdf-6-SIRT5

Genes (68): ABRAXAS1, ACAT2, ZNF350, CEBPZOS, ESRRA, GLIPR1, CENATAC, NUPR1, CMC1, PPID, SPMIP6, SPATA6, RPAIN, TAF5, U2AF1L4, IGFBP7, C15orf40, PYROXD1, SMIM22, SNRNP27, DBNDD1, CENPU, TMEM97, KRR1, NEMF, MTIF3, CEP295, CDK11B, VIL1, HERC3, METTL5, OTUD4, TRIM59, ECRG4, ARFRP1, ACOT13, DDHD2, XPR1, PHC1, CMTM7, NXPE3, CRYBG3, TRNT1, NKAPD1, DENND4C, COG5, SLC16A13, LSM7, PCDHGC3, SUPT20H, SLC39A9, GLT8D1, LRRC75A, FXYD1, TCP1, VPS37C, MAPDA, COPB2, FBXL3, CELA1, FBXO11, SSB, MCMDC2, SLA2, ATG10, PHF10, PDCD4, E2F5
Column: 41598_2025_88526_MOESM1_ESM.pdf-7-CCR8

Genes (68): JTB, GLRX5, RAB14, RHCE, FXR1, PITPNA, NF1, WWP1, DIS3, MTRR, FGFR1OP2, SLC27A2, GAPVD1, IMMP1L, INTS8, PEX12, CCNA2, SGTB, THUMPD1, ERI2, RNASE6, TPT1, TASOR, GUF1, RPS14, TOPORS, CALR, RPL21, RBBP7, TIMM8B, NDUFB6, UBR5, ABI1, RPL11, MRPS14, FAM217B, ACSM3, HAUS6, BAG2, METTL9, KLHL27, RLIG1, CCDC86, ETFRF1, EIF2S1, GIMAP7, RPL7, AKTIP, PPIG, NEXN, RPE, MNDA, TXNDC11, VPS13A, PTMA, ZDHHC2, CCDC66, PIP4P1, FAM169A, USP53, USP16, NEK4, MS4A2, VPS54, MRPL47, RXFP2, MMACHC, LANCL3
Column: 41598_2025_88526_MOESM1_ESM.pdf-8-RO60

Genes (68): RPL30, ZC2HC1A, GPALPP1, RPS27, BMI1, CFAP70, MAN1A2, UBR7, SCAI, TSTD2, MCUB, HNRNPK, SEC14L1, DNAJB14, RPL35, C11orf58, RAD50, POLR2B, HNRNPC, UBB, CEP350, RBIS, RPL26, VNN2, HEMGN, STXBP5, RGS18, DNAJC24, EPB41, CRNKL1, WASHC4, FECH, NRIP1, NPM1, HMGB2, CTSS, MPZL2, SMARCAD1, RPL22, MTHFD2L, RPL19, IFT57, SREK1IP1, GLRX2, CLVS1, ZFYVE16, MTIF2, C6orf89, SEC62, EIF4A2, KCTD9, RPL37A, CCDC7, ZC3H14, ST8SIA4, DTL, RNF19A, SCP2, PUM2, RPL32, SAV1, RPS3A, DOCK7, ZFP30, IL4, ADAM19, RPS8, CAVIN2
Column: 41598_2025_88526_MOESM1_ESM.pdf-9-GIMAP4

Genes (68): HSH2D, PHF20L1, SRGN, HNRNPR, TRMT13, DCUN1D3, CPNE3, EIF3E, TFB1M, BNIP3L, FAM107B, TIA1, RPL3, CCDC141, RC3H2, CMTM2, KLRD1, RGS1, DCAF12, METAP2, JAML, UBA7, HSPA12A, KIDINS220, RMND5A, MMS22L, CDC42, PRMT7, PIK3R1, SAMD9, ALKAL2, JAK1, ZMAT2, TENT5C, SLFN12, EPGN, FKBP3, RBM6, KAT8, SERINC1, LSM14A, PDE4B, ZNF573, LIPT1, RSRC2, C6orf136, TBCEL, SOCS4, FBXO7, CWC15, MACF1, LRRC42, MAPK6, CCNG1, PFDN5, SLC9B1, RANBP2, EMB, LDHB, SELENBP1, RPL9, ATR, CPB1, ZNF354C, ANXA1, CYBB, TSGA10, GPR171
Column: 41598_2025_88526_MOESM1_ESM.pdf-10-MAP3K7CL

Genes (68): XRCC5, LIPN, ATF6, RPS3, APPL1, CLHC1, ATP5MK, MYL12B, ZZZ3, MKRN1, PTPRC, HCFC2, TRAK2, BPGM, WASHC5, PDK4, RARS2, CNKSR2, KIFAP3, BEX3, PANK3, KPNA4, SPAST, NCR3, CCAR1, DDX46, CCR5, FSD1L, CUL1, VPS13C, CXCL8, ABTB3, SF3B1, GPBP1, RASSF2, XPOT, KRCC1, ARL13B, DBI, RBM3, RTF2, ASH2L, NUCKS1, SNCA, SSX2IP, DMTN, RPL10A, GPX1, PPM1A, RPL23, VEZF1, SPOP, CDC50A, CCZ1B, FKBP8, BRK1, VCAN, MEGF9, GRAP2, SENP6, TMED7, PNRC2, FPR2, MAL, PEX3, TNFAIP8, CCDC82, SLC35F2
Column: 41598_2025_88526_MOESM1_ESM.pdf-11-RPAP2

Genes (68): ARMCX3, KRT18, HERC1, UNC119, MTPN, SBNO1, PHACTR2, CD28, DYNC1LI2, SMAD2, ATP5PD, YOD1, MTDH, CALM2, DENND1C, CLINT1, CPT1A, NSUN3, ACTR2, ERBIN, ADIPOR1, RNF2, RDH11, ATRX, ZNF493, NARS1, CHD1, TMEM154, RPL27, ASRGL1, MAPK9, CCDC186, TRIM58, RAB8B, SYTL2, NUDT6, ANK1, MPZL3, CLEC1A, PIP4K2A, RPS20, STK26, TLR4, TOP2B, SLC25A39, RPL6, SRSF10, FAM199X, GNL2, CPPED1, MTURN, MIMS2, CXADR, ZNF281, ETS1, DEPDC5, TMF1, SUCLG1, BIRC3, MAP4K5, USP47, RPSA, MDFIC, SLC4A1, RHOU, MFSD1, STYX, NAP1L4
Column: 41598_2025_88526_MOESM1_ESM.pdf-12-RPS12

Genes (68): PTGER3, MPZL1, TPP2, SNRPG, YTHDC1, TLR1, LGALS3, PARP1, CLNS1A, CSNK2A1, MKLN1, HNRNPH2, BIRC2, SAMSN1, ENTPD4, CDC34, CASP1, MMRN1, SUMO2, RPLP0, FBXO5, MAP3K7, USP12, ZDHHC3, GTF2B, SELENOK, PITHD1, HSD17B11, KLF1, DDX18, MAPRE1, ZBTB18, GNAI3, NREP, AQR, MAPKAP1, CMAS, DNAJC10, SAMD12, GRK3, VRK1, HTATSF1, SNX13, FAAP24, BLVRB, SPECC1, UBA52, URI1, CDKN2AIP, TNS1, SKIC3, ACTR8, RETREG1, CWF19L2, STK38L, AP2M1, RPIA, RAN, ZMYND8, GALNT1, TIAM1, DAPK1, SP4, SNX1, UQCC1, SNRNP48, WDR77, HSBP1
Column: 41598_2025_88526_MOESM1_ESM.pdf-13-ARPC3

Genes (68): ZNF622, ASGR1, SSBP1, TXNRD1, ANXA2, UBA3, NUDT16, ARL6IP5, MYO1D, TGFBR1, TIMM13, ARL6IP1, RSRC1, APIP, DPM2, SMOX, CTNNBL1, DCP2, CA13, RAB21, ITGB3, ZFP91, DYRK2, MLLT3, ANXA6, UBR1, UHMK1, DNAJC21, GMFB, EIF3D, TRPC4AP, PDIA4, BCDIN3D, ZBTB21, SLC38A2, WDR3, GHITM, TBL1XR1, VPS41, RBM12B, MOB1B, CCR6, RAB11FIP5, MICU1, ANAPC5, PDCD10, ARFGAP1, CR1, AK2, SPAG16, DHX40, SLC7A4, CCT5, F13A1, TASL, PRELID3B, UCP2, XK, PCMTD1, TPRG1L, NAA30, HSD17B4, HEATR5B, PGM2, UBXN7, MVB12A, IPO7, EXOC7
Column: 41598_2025_88526_MOESM1_ESM.pdf-14-LARP4

Genes (68): MT1F, SLA2, DENND1B, MOCS1, NF1, PES1, C1orf174, TOPORS, TMEM71, FBL, SUPT6H, GLRX5, E2F2, MS4A7, CD79B, GABARAP, ZNF148, PRDX6, TAP1, LCK, EPHA4, QTMAN, IFI44, TCF4, IL1R2, MYSM1, GDE1, LIMS1, FPR3, RPS6KA3, NMUR1, TOLLIP, PARP4, YWHAG, PRSS33, WRN, GPR65, ANGEL2, ZMYM1, ESRRA, SLC39A9, SETD3, METTL9, DSCC1, DST, ARMC3, NET1, LYSMD3, OLA1, CHMP2B, CASD1, NHLRC2, USP10, CAT, DPYD, IRF8, UBE2O, HBS1L, ARHGAP10, CENATAC, CMTR2, HAX1, PLEKHF2, STON2, RAB2B, RTRAF, TXNDC11, RP9
Column: 41598_2025_88526_MOESM1_ESM.pdf-15-CAAP1

Genes (68): TMEM50B, CTSS, FAM174B, RPL11, EMB, CDC42, GABPA, STK17B, UBE2D3, FCGR3B, C11orf58, NFKBIA, TSC22D3, STK38L, USP48, CYBB, TM9SF3, NUDCD1, MAP3K2, DTX3L, GLUL, SRGN, CYRIB, PTMA, SIRT3, CANX, SRSF5, LYZ, PTPRC, FAM228B, TPT1, MNDA, CASP4, VCAN, FPR2, PICALM, ACTR2, RPL7, B2M, CALM1, ACTR3, OSBPL8, DDX3X, TUBA1C, EIF4A2, PRPF40A, BRK1, MTPN, ASAH1, H2AC6, MAN1A2, HMGB1, HNRNPC, MEGF9, BNIP2, ZNF655, AQP9, ANXA5, TMBIM4, LITAF, SAT1, JAML, CLEC7A, LNPEP, CMTM7, BCLAF1, FBXL5, TAF5
Column: 41598_2025_88526_MOESM1_ESM.pdf-16-MMACHC

Genes (68): MAP3K7CL, KCNE3, SH3BGRL2, BOLA1, HERC1, LRRK2, RPL15, PTBP3, SPATA6, DECR1, SF3B4, HNRNPDL, MAD2L1, LSM14A, SNX13, MACF1, B4GALT1, SMCHD1, CLVS1, CDC123, CREBRF, TMEM154, ZNF143, SLC2A3, KCTD12, S100A8, GALC, ANXA1, PUM2, ETS1, RNASEK, NIN, RGS18, BEX3, SCFD1, FERMT3, HMGB2, GPCPD1, CASP1, CCDC186, CD226, EIF2S3, FASTKD4, ARRB1, RPL36AL, SEL1L, CNBP, RESF1, CYTIP, ERBIN, RIC8A, CBLL1, SPOPL, MED29, SETX, CFAP92, HNRNPR, CCNL1, MASTL, VPS13C, NAGK, CAVIN2, TLR4, LCP1, EEF1A1, CAPZA2, TPR, XRCC5
Column: 41598_2025_88526_MOESM1_ESM.pdf-17-SAMD9

Genes (68): NOTCH2, TNFSF13B, GPR65, RASSF2, SLC35F2, RAB21, UBL3, CSNK1A1, RICTOR, PDE4B, LOC730098, AP3B1, IER2, UQCRB, MTURN, STK4, SPAG5, SLC8A1, TC2N, PLAUR, KBTBD2, SIPA1, YWHAZ, DNAJB6, MOB3A, CSDE1, HNRNPK, SERINC1, USP4, PRKRIP1, RPL22, PKM, RPS14, G3BP2, DDX46, SAR1A, BIRC3, DYNC1LI2, SP1, CYLD, CWF19L2, NBR1, EML2, TOX2, NFYA, CXCL8, NABP1, DNTTIP2, PPP1R15A, TUBA4B, ACAP2, KPNA4, METTL23, KLF7, CLEC12A, HIPK1, GNG2, NDUFS2, ZFAND6, H2AC21, LCP2, PPM1A, NMI, ADAM8, NAMPT, FAM76B, CALM2, OXSR1
Column: 41598_2025_88526_MOESM1_ESM.pdf-18-ACSL1

Genes (68): CCDC69, CEP350, ZNF445, BCL2A1, SMAD2, SNX2, DDX60L, F13A1, SPATA13, CPQ, TPM4, KLLN, C6orf136, HNRNPH2, EIF3E, LYST, TCP11L2, XIAP, NT5C3A, NIBAN1, SEC31A, RAB27B, AP5B1, PPP3CA, PIK3R1, SYF2, MFSD1, ZNF267, CD163, MANBA, ARID5B, TFAM, CDC5L, IQGAP1, GPALPP1, STAT4, MTMR11, SKAP2, LRRC42, CAPZA1, KIDINS220, IRAK3, SPAG9, IPMK, C9orf72, USP25, IFNAR1, SENP6, UBLCP1, ENSA, TRA2B, SQOR, MMP9, SNU13, THAP12, ZMIZ1, NADK, YPEL5, ARL4A, RIOK3, ARPC2, ERN1, APOL6, MATR3, HTR2A, IST1, NUDT16, CYB5R4
Column: 41598_2025_88526_MOESM1_ESM.pdf-19-CYP4F3

Genes (68): GPBP1, APLP2, NCR3, PTAR1, GPX1, GALNT1, TBK1, DEDD2, BCAT1, BST1, ANTXR2, TMX4, ANP32E, CPD, PPM1K, VPS13A, VPS26A, JAK2, DDX6, FBXW7, PANK3, ABHD2, NDUFAF3, ITGB3, BORCS5, TPP2, TBCEL, PPP2R5C, VNN2, UBXN4, ARID5A, MED13, PHETA2, RC3H2, KDM7A, TMF1, TRANK1, PPP1R2, FCAR, FUT4, DNAJB12, STAT5B, PCMTD1, UBE2J1, RBM3, MED13L, TPP1, PRMT2, STXBP3, RGS2, CDKN2D, TAGLN2, ESCO1, CRACR2A, USP21, PEX5, NFKBIZ, FAM107B, LMNB1, SUCO, TGFBI, DR1, CEP57L1, GOLGA4, NRIP1, SARAF, BLOC1S6, CWC15
Column: 41598_2025_88526_MOESM1_ESM.pdf-20-AK2

Genes (68): NCOA1, SIRT2, MTHFS, MCTP2, NPM1, LGALS3, RMND5A, VPS41, CHD1, RTF2, CLIP4, KLF9, TSG101, AGTPBP1, PRMT7, HELZ, PLSCR1, GNA13, NARS1, RNASEL, PAFAH1B2, DICER1, PAK1, ICAM1, TOM1, SCYL2, OGT, CTSC, TRMO, QTMAN, MGA, ZNF217, DDX17, PFDN5, ARHGAP26, TGFBR1, RPS6KA3, BIRC2, MORC3, TRIM25, S100A6, MAP3K11, PCMT1, PTPN6, KLRD1, MAP3K5, USO1, DNTTIP1, SMS, H2AZ2, YWHAB, CD93, WRN, ALOX5AP, RC3H1, MPZL3, VPS8, PLXDC2, ISG20, PNPLA8, PRKAR1A, TENT5C, TIA1, ATP6V1B2, LUC7L2, METTL22, TRA2A, TNIP1
Column: 41598_2025_88526_MOESM1_ESM.pdf-21-NUCKS1

Genes (68): SLX9, DOCK11, SLC38A2, PHF8, RPL21, DDX24, ADAM10, SF3B1, RNF103, GPD2, CPSF2, U2SURP, CEP170, CEP85L, BTK, SMARCAD1, ZFP36, RAB31, AGO4, RHOU, SDHAF3, SULT1B1, GMFG, PPIP5K2, HDDC3, RABGGTB, GBE1, GMFB, HMGN5, DDX18, HECW2, PDPR, ZNF207, B4GALT5, TLR1, SOS2, GPBP1L1, GRAP2, SAMD8, TASL, PYGL, CD55, EPS15, CYRIA, EFL1, UBP1, ZMYM2, IL6R, GPR108, C9orf78, STAM2, SLC15A3, PHF20L1, TRAK2, N4BP2L2, UBAC2, LCK, ZNF33A, TOP2B, EDEM3, SENP7, ATRX, MS4A6A, ESYT2, RAB18, RAB8B, CCT5, DOK3
Column: 41598_2025_88526_MOESM1_ESM.pdf-22-OSM

Genes (68): TBC1D23, CREM, TXN2, VIPAS39, GABARAPL1, ZNF148, PLEKHB2, SH3BP2, RALB, SPOP, TRAPPC6B, STX7, PPCDC, SRSF3, MAPK9, ZNF644, RNF144B, SNX14, SLC27A2, ANXA2, AMPD2, SNRNP48, USP47, SS18, WIPF1, ABHD17A, COX11, NR4A2, TK2, LCOR, RANBP2, RSF1, IFNGR1, SGMS2, MGME1, SH3GLB1, LETMD1, FAR1, TTLL5, HDAC11, NDE1, RBMX, LTB4R, HMGCL, H4C8, YTHDC1, BSDC1, WARS1, NSUN4, OSTM1, JMJD6, SCNN1A, RNF145, AP3M2, NSUN3, ARPC5, MINDY3, CNOT8, SERPINA1, DCAF12, BCL3, AHCTF1, FFAR2, LBR, EIF1, KLF6, TXNRD1, MX2
Column: 41598_2025_88526_MOESM1_ESM.pdf-23-BTN3A2

Genes (68): MKLN1, SETDB2, UBE2G1, SPTLC2, PDCD10, S100A12, SEC23B, USP36, IL6ST, PSTPIP2, ZRANB2, SMC5, HBS1L, CRAT, ARAP2, RBM33, UHMK1, SCP2, UBA3, CSNK2A1, PARVG, CACUL1, CD36, PTPN4, HERC4, ZNF274, SUMO1, PALS2, LDHB, PTGS1, MAPRE1, RB1CC1, CCNG2, ANKRD36C, SBDS, ALKBH5, IL13RA1, SLFN12, RDH11, SAMSN1, ERLIN2, NFKB2, CASS4, SEPTIN7, USP11, ABRACL, GABARAP, TYROBP, PTAFR, ARK2N, SKIC3, LIMS1, RSL24D1, CD28, ETS2, PTP4A1, TLR6, SELENOK, RFESD, DNAJC21, ZHX1, DHX29, PTPRN2, EIF1AX, SLC15A4, HNRNPL, MS4A2, URI1
Column: 41598_2025_88526_MOESM1_ESM.pdf-24-ARFIP1

Genes (68): CAMK2D, DNAJC10, LPGAT1, POLR2A, DEPDC5, CHORDC1, TM2D3, SOAT1, MS4A7, GPATCH2L, PEX16, PPM1B, ARL5A, XRN1, SLC36A4, VAMP2, ASH2L, RUBCNL, TRIM69, CCT2, PLEKHF2, ARMCX3, IPO7, SSR3, UBXN7, ZNF281, NAP1L4, RCAN3, ZDHHC3, SSBP1, TFG, GAPVD1, CNDP2, PAG1, BORCS7, EIF3D, DBI, LRBA, SS18L1, UBE2M, RP2, YOD1, LSM8, YWHAE, NFKBID, TBL1XR1, PDE8A, DCP2, HSPA12A, WDR11, ETNK1, BTN3A3, TMEM71, PRPSAP2, MYL12B, ACOT9, HSPA4, TTLL4, KDM3B, SEC23A, PDZD8, EPC2, FBXO3, ARPC3, PHACTR2, CDADC1, TMEM33, BLOC1S3
Column: 41598_2025_88526_MOESM1_ESM.pdf-25-ZNF573

Genes (68): C5AR2, FBXO7, MBD4, SRSF1, MMD, C11orf71, C3orf62, CWC27, ATP8A1, FAF1, C1orf162, HK1, TNIP3, OSBPL11, MRPL1, BZW1, CDCP1, IDS, PARVB, ENTPD4, PARP4, HINT3, ZNF706, MYLIP, GZMH, DMAC1, PAK2, UBR3, SLC35H1, ANAPC5, TBC1D15, CHIT1, ZFAND1, RAPGEF2, MMRN1, SSX2IP, VPS51, HEATR5B, KIAA0586, SRBD1, P2RX1, ADGRG3, APPL1, HPGD, LMO2, USP12, MIB1, APEX2, CRY1, COMTD1, DUSP7, SPART, UXT, CDC50A, PGRMC1, IRF8, RAN, TMEM170B, ATP5MG, TRIM33, USP38, STK26, CEMIP2, SLC25A36, FOXN2, TREM1, RAB22A, DLG1
Column: 41598_2025_88526_MOESM1_ESM.pdf-26-PPCS

Genes (68): STAMBP, EMC2, NFIL3, LTBP1, NAAA, ZNF622, COG3, RHEB, FAM199X, AIF1, PAOX, NAA30, ZNF184, ODR4, CHMP2B, IER5, DNAJB11, IL18R1, CCR5, HSPA13, BMF, SETD5, ATF6, LPXN, SRSF10, DPP8, ADPRH, RASGEF1B, MTMR6, VRK1, TRIM39, BNIP3L, MAPKAP1, OTULINL, ATP7A, DCTN3, FBXW2, ARL6IP1, DPYD, KRT18, SPARC, LANCL3, ARL6IP5, WEE1, IL4, PRR14L, ETV2, SAMD9L, SIRPB2, VAPB, FOSB, SYTL2, MDM4, NDFIP1, SHF, GCLC, IFI30, RASA2, ASCC3, SRF, SBNO1, CD47, TRPM7, PRMT5, IPO8, FMC1, GTPBP4, SLC40A1
Column: 41598_2025_88526_MOESM1_ESM.pdf-27-USP24

Genes (68): TARDBP, TTC17, EIF6, MPP7, IFI44L, CCSER2, MX1, DDX59, MON1B, TXNDC12, DYNLL2, RELCH, ZBTB21, ZFP91, BFAR, CYP4V2, PRDX6, ATP6V1A, DSC2, CDK2, ME2, EFTUD2, CRY2, ATF2, APH1B, ZNF264, EPRS1, LAMP2, DENR, NLK, GADD45A, CD2AP, CKLF, PRSS33, COPS2, METTL26, UBE2G2, RPL34, GLYR1, DCUN1D3, MKNK1, UTY, CCDC71L, CCDC141, TP53TG3D, ATP9A, PITHD1, MRE11, QPCT, CPNE8, LTAP1, AKIRIN1, CCT4, GXYLT1, LARS1, HSD17B4, XAF1, AFG2B, PPA2, CEP192, TFEC, RBX1, ARHGAP12, SEH1L, EIF4A3, TSNAX, ZNF251, SETD3
Column: 41598_2025_88526_MOESM1_ESM.pdf-28-PSMC6

Genes (68): NDST1, MIOS, MED7, TRIM37, PARPBP, SLC9D1, UQCRH, SMAP1, CCR4, GATAD2B, COQ2, ANXA3, ARSA, TMEM52B, TTC13, WDR77, DCTN6, TAF4B, SUZ12, RBM14, GUCY1A1, DOCK4, XPNPEP2, UGCG, BST2, MPZL2, DNAJC27, SNX10, CCT6A, PDK4, LILRB4, CLP1, LPCAT2, CHIC1, PUM1, KYNU, MTAP, RAP2A, CLIC4, CLASP2, SP4, BPNT2, PIK3C3, TM9SF2, REPS2, GOSR1, LSM5, ERV3-1, ZNF766, TUBGCP3, MT2A, ASGR1, PPP2CA, FBL, IBTK, ZNF160, MAD2L1BP, CR1, ATP5PD, CLPX, SKIL, CLIC1, RGS12, ARB2A, IFI44, ATG101, RPSA, GTF2B
Column: 41598_2025_88526_MOESM1_ESM.pdf-29-PPM1D

Genes (68): P4HA1, MCM5, RSAD2, HLA-DPA1, NBAS, MTARC1, COA7, EDEM2, BLOC1S1, PNP, MAGEE1, TAF8, SLC1A4, ANGPT1, DGCR6, HNRNPA0, ZNF587, LYPD3, DNAJB13, CPNE1, ATP13A1, GLYATL2, SPDYE21, ZNF230, EPHX1, PBX3, VPS50, LGALSL, SLC22A23, ZNF266, HAX1, PIGS, TAGLN, PTGER3, PLEKHA1, SPDYE2, NRIP2, ATL2, CDCA3, CASD1, FNBP1L, B3GNT2, CXCR5, ASPSCR1, INPP5B, SPDYE1, HYI, ZNF395, PIGP, B4GALT7, SIDT2, SACM1L, HDAC9, TRAPPC11, IL1R2, FBXW11, SPDYE5, EED, TFRC, ACAT1, TNNI2, MED12, HAVCR2, GGA1, FAM204A, CEP70, OLA1, CCDC174
Column: 41598_2025_88526_MOESM1_ESM.pdf-30-NMD3

Genes (68): SCMH1, GP1BA, DEXI, ZNF671, PRPF40B, DLK2, ADAM28, PLCG1, ZNF551, KCNC1, BCL9L, LYG1, VPS33B, HDAC5, NOL6, FAM53B, SIGLEC10, NPPA, TCOF1, HIGD1B, FBXO24, GP6, SERPINF1, ADNP, MRPS11, FXYD7, MON1A, ZHX3, SNTA1, SPDYE2B, MAN2B2, PRSS3, CORO1C, SH3BP1, CROT, AMT, CNTNAP2, CERS4, ZNF154, GPX7, ZNF790, PRTFDC1, PSMC4, LRRC4, RIOK2, ZBED2, FLCN, CARNS1, ABCA3, MAVS, PIAS4, SLC29A2, DEGS2, NPIPB5, PLD6, KLHL14, DMAP1, CORO1B, TP53I11, MOXD1, PPP1R16A, SKP1, TRIM62, PROCA1, ZNF692, SULT2B1, AIFM2, SLC38A11
Column: 41598_2025_88526_MOESM1_ESM.pdf-31-XYLT2

Genes (53): PGA3, SCN3A, MYL9, APOBEC3H, N4BP3, CD4, CCNB2, NFATC1, GLB1L2, CD19, NRIP3, SMIM24, LARS2, APOL4, HSF5, SLC16A13, PGLYRP2, ZNF35, MACROD2, SPDYE16, WDR54, SLC25A43, FGF23, SUOX, TSACC, MYO10, TBC1D16, GIT1, HRAS, SMIM22, ABCA2, AEBP1, PLAAT2, BOK, LIPH, CCR7, POFUT2, GHDC, FHL1, DBNDD1, TNFRSF17, CD1A, ADA2, OLFM2, VPS18, OXER1, ZNF197, KCTD21, SREBF2, SCAF1, COX6B2, FBXO32, NKG7
Column: 41598_2025_88526_MOESM1_ESM.pdf-32-MAPRE3

Genes (30): ACTR3, ACTR2, NFKBIA, CANX, PTPN6, PTPRC, SPDYE2, MRPS11, BRK1, MRPS14, PIAS4, UBE2D3, CDC42, MAN1A2, LCP2, RPL11, CALM1, RPS8, TUBA1C, SKP1, RPL7, RPL19, SPDYE5, YWHAZ, RPL21, MAD2L1, PPP2R5C, RPS14, SPDYE1, NFKB2
Column: 41598_2025_88526_MOESM1_ESM.pdf-33-Unnamed_1

Paper: PMC11782650
